Paper: PMC7498654
Gene lists read by software from the paper's tables and supplementary files (Rummagene). Names were converted to human gene symbols, whatever the organism studied; row order is not kept.

Column: Table_1.DOC-1-Gene_symbol
Caption: potential SERINC5-interacting host proteins were probed by IP and LC-MS/MS analysis. As shown in **Supplementary Table S2**  Serine incorporator 5 interacting proteins selected by LC-MS/MS in PK-15 cells  Click here for additional data file
Genes (24): ACSL4 CLIC1 COPS2 ECPAS IFIH1 IFITM1 IRF2 KPNB1 LBP MCU NAP1L4 NCBP2 NME1 PGK1 POLR2L PRDX2 PRDX3 PUF60 RPL18 RPL38 SPATS2 SURF4 TFAM TRIM28
